Gene lists read by software from the paper's tables and supplementary files (Rummagene). Names were converted to human gene symbols, whatever the organism studied; row order is not kept.

Genes (22): AQP3, C1QTNF4, CDKN2B, CMPK2, CNIH2, COL8A1, CYP2E1, DUSP9, FBF1, GEM, GPNMB, JUN, MAMDC4, MMP11, MXD1, PABPC1L, RASD1, RBP7, REM2, SLC6A6, SOX18, TMEM121
Column: cancers-13-05809.nxml--Survival
Caption: FBF1, PABPC1L, MMP11, DUSP9, TMEM121, COL8A1, SOX18, SLC6A6, CMPK2, GPNMB, CYP2E1, MAMDC4, and REM2 (**Table 1**)  Identification of genes and their association with recurrence-free survival (RFS) or overall survival (OS) in prostate cancerRecurrence-free survival (TCGA)FBF1TMEM121CMPK2RASD1C1QTNF4PABPC1LCOL8A1GPNMBREM2CDKN2BMMP11SOX18CYP2E1RBP7CNIH2DUSP9SLC6A6MAMDC4Overall survival(GSE16560)GEMJUNAQP3MXD1

Paper: PMC8616045
